Paper: PMC4913423
Source: Rummagene, which extracts columns of genes from supplementary tables. Genes are given as human symbols even where the study used another organism, and not in the table's order.

Column: 12967_2016_Article_927.nxml--Protein
Caption: compared to controls. Mucin-7 was increased in both disease groups compared to controls (Table **2**)  Proteins with altered expression in airway diseaseBMUC7HBBHPLTFLACRTALBIGHG1S100A8S100A9S100A12MUC5BFLGIGJIGHA1PIGRHRNRLGALS3BPACTBMYH9CTSG
Genes (18): HBB, LGALS3BP, HP, MUC5B, LACRT, FLG, S100A9, CTSG, HRNR, MUC7, S100A12, LTF, ACTB, ALB, JCHAIN, S100A8, PIGR, MYH9
